Paper: PMC4160547
Gene lists read by software from the paper's tables and supplementary files (Rummagene). Names were converted to human gene symbols, whatever the organism studied; row order is not kept.

Column: 13073_2014_64_MOESM1_ESM.xlsx-Additional_file_1-Unnamed_1
Genes (42): COL6A2, NCAM1, PPP2R1A, BAP1, LTN1, PTK2, BAZ1A, EPHA3, SIN3A, HSPG2, ITGA4, DYNC1H1, EPHB1, DNMT1, AMBRA1, ITGAM, COL19A1, ABL1, NPM1, DNAH9, DNM2, CACNA1I, ARAP2, TP53, PARP14, VAV1, BTK, RAD50, TNR, ABCA1, UBE3C, ARHGEF11, UBC, DYNC1I1, AGRN, HUWE1, NCAM2, CACNA1E, ANKLE2, STAT1, EPHA1, BRCA2

Column: 13073_2014_64_MOESM1_ESM.xlsx-Additional_file_1-Unnamed_42
Genes (6): C4A, C7, C5, C2, C3, C6

Column: 13073_2014_64_MOESM7_ESM.xlsx-BLCA-Unnamed_1
Genes (49): DACH1, CHD4, MYPN, COL5A1, SIN3A, PRKCB, CHD3, KCNQ5, CNOT1, COL7A1, FASN, DCAF6, MYH3, ANAPC1, ACTN2, CPS1, VAV2, SPTB, HIP1, PRKDC, EIF4G1, PTK2, ITGA2, ITGA6, UBC, PCNT, KCNA5, CACNA1G, TLN2, UBE2O, OGT, BRWD1, CLTC, FLT3, AMBRA1, COL4A3, AR, F5, OBSL1, ASAP1, CATSPERD, EPHA2, TTN, RASGRF2, SMARCA4, KCNA6, CTNNB1, FLNC, ITPR1

Column: 13073_2014_64_MOESM7_ESM.xlsx-BRCA-Unnamed_1
Genes (19): FANCD2, MADD, FSHR, ITGA8, ANAPC1, SCN2A, ADCY6, AKT1, DDB1, SNRNP200, HTR1A, CCDC88A, L1CAM, ANK3, ERBB3, PDE1C, LAMC1, UBC, USP15

Column: 13073_2014_64_MOESM7_ESM.xlsx-COADREAD-Unnamed_1
Genes (17): EP400, MED1, SMARCA4, IGF1R, ITGAV, SRCAP, NCOA2, ERCC6, COL4A2, ITGA2, POLR2A, ABCA1, CTNNB1, PDGFRA, ERCC5, USP9X, PTPRM

Column: 13073_2014_64_MOESM7_ESM.xlsx-GBM-Unnamed_1
Genes (24): NCF2, BTK, FASN, CACNA2D4, TP53BP1, STAG2, ITGB1, PPL, TNC, GRIN2D, ITGAD, BRCA1, RB1, ITGAM, CACNA1F, JAG1, MSH4, RASGRF1, PRKCB, UBC, TRPV4, ITGA8, IGF1R, KDR

Column: 13073_2014_64_MOESM7_ESM.xlsx-HNSC-Unnamed_1
Genes (42): CASP5, GCN1, INSRR, NCOA6, CTNNA1, DAPK1, PABPC1, EIF4G1, TP53, HERC2, ITGAV, POLR2B, NTRK1, CENPF, BRAF, SRGAP1, ATRX, ABCC2, UBC, TNR, POLR3A, SMC1A, CGN, NLRC4, NLRP1, HNF4A, MUC2, ARHGEF1, ROBO1, COL15A1, AR, SLCO1B3, MAP4K1, COL6A2, ACIN1, AGL, TYK2, MYH15, CACHD1, PIK3R1, CENPE, FLT3

Column: 13073_2014_64_MOESM7_ESM.xlsx-KIRC-Unnamed_1
Genes (21): HCFC1, USP25, ASXL1, SGO2, DROSHA, INSR, POLA1, NTRK1, JAG1, BAP1, TP53, ARID4A, MED1, MAP4K1, IQGAP1, RB1, PRIM2, TTK, ASPM, UBC, VCPIP1

Column: 13073_2014_64_MOESM7_ESM.xlsx-LUAD-Unnamed_1
Genes (40): PRKCB, MAP3K4, CTNNB1, PROKR2, NCOA6, MET, TNC, NPFFR2, SLC44A5, DLGAP1, EP300, PIK3R1, POLR2A, GRIN2A, CACNA1A, FLNC, ITGB4, GATA3, DLG2, CDH18, SUPT5H, COL3A1, LAMA2, INSRR, LRRC7, TJP1, EPB41L1, HTR2C, MED15, APC, PDE10A, EXOC4, COL12A1, DST, THBS2, CDH10, GUCY2C, CSF2RA, CDH2, FMN1

Column: 13073_2014_64_MOESM7_ESM.xlsx-LUSC-Unnamed_1
Genes (56): PDE10A, ANGPT1, COL19A1, BCL9L, RASAL1, NDN, TOPORS, RELN, TP53, SMC3, ATM, CACNA1C, SV2B, POLR2B, PIK3C2B, MAP3K5, BCL9, COL9A1, UBC, NUMA1, RPGRIP1, INPP4A, PRKCQ, ZFYVE9, LAMB2, PRKD1, KNTC1, IGF1R, CACNA1I, COL11A1, VCAM1, CPSF1, CEP164, MAML2, ITGA7, RAD50, PIK3CG, CACNA1G, KIF4A, CTNNB1, CENPF, UBE3C, DNMT1, SYNE1, AXIN2, ARHGEF12, RPGR, NOTCH2, PTEN, ABL1, BOD1L1, DRD5, TGFBR2, ADCY6, SORBS2, FANCM

Column: 13073_2014_64_MOESM7_ESM.xlsx-OV-Unnamed_1
Genes (54): PDS5B, NOTCH1, KIF4A, AMBRA1, UBC, DNAH5, PKP4, PPARGC1A, CGN, EFCAB6, ANKRD11, BTK, CLTC, NOTCH4, MYH4, COL16A1, NUMA1, AR, LTN1, NSD1, TNXB, FBXW7, CBL, DAPK1, CCAR1, SORBS2, EGFR, CAPN6, ITGA1, PTPRJ, CHD4, HDAC4, DCAF1, ITGA4, DCTN1, JAK1, MYH15, CDH1, SGIP1, SULF1, SIN3A, BRCA2, COL11A1, CARD11, DNER, PROX1, HCFC1, NCOA3, DHX9, COL6A6, MAP4K1, DENND1A, HUWE1, ARID4B

Column: 13073_2014_64_MOESM7_ESM.xlsx-UCEC-Unnamed_1
Genes (18): WNK1, HGF, SELP, ARID1A, PPP2R1A, ESR1, F9, COL1A2, CFTR, VWF, LRP2, MAP1B, ITGA1, ESRRG, AKT1, UBC, CASZ1, SCN5A

Column: 13073_2014_64_MOESM5_ESM.xlsx-Additional_file_5-Unnamed_1
Genes (72): ITGA4, BAP1, HUWE1, RUNX1T1, ARAP2, DYNC1I1, KIRREL1, ATP1A3, PTK2, PPP1R3A, RAD50, BTK, SYNE1, ABCA1, ANKLE2, EPHA3, ARHGEF12, DNM2, LTN1, PIK3CG, PAK5, SIN3A, BRAF, NCAM1, HSPG2, UNC5B, EPHA1, COL19A1, DNMT1, RELN, KIT, RUNX1, AMBRA1, PARP14, KAT6A, DYNC1H1, POLR3A, TP53, COL6A2, BRCA2, VAV1, PPP2R1A, ERBB2, KAT6B, CACNA1I, AGRN, FLT3, STAT1, EPHB1, ARHGEF11, MAGI2, PHKB, KIDINS220, DNAH9, ITGAM, BAZ1A, UBC, ATN1, EP300, UBE3C, NPM1, NCAM2, MYB, MUSK, ITGB1, CACNA1E, DNMT3A, TJP1, PDZRN3, CHD9, TNR, ABL1
